Paper: PMC9411166
Gene lists read by software from the paper's tables and supplementary files (Rummagene). Names were converted to human gene symbols, whatever the organism studied; row order is not kept.

Column: 41598_2022_Article_18330.nxml--Gene
Caption: GLUL, ZO-1 and GPX2 were found with the orthogonal contrasts as shown in Table **5**  Effect of the dietary supplementation (6 g/T) with glutamate and glutamine in the different ratios on the jejunal gene expression of piglets at 8 days post-weaningCOGLULOCLNZO-1GPX-2Myd88TNFMUC13IL8NFKB2REG3G
Genes (9): AQP1, CXCL8, GLUL, MUC13, NFKB2, OCLN, REG3G, TJP1, TNF
